Paper: PMC2852634
Gene lists read by software from the paper's tables and supplementary files (Rummagene). Names were converted to human gene symbols, whatever the organism studied; row order is not kept.

Column: v1.xml-Table_1-Gene
Genes (15): KERA, TNC, LOX, COL1A2, FMOD, FBLN5, FBN1, COL4A1, COL6A1, COL1A1, ENG, COL15A1, PLOD1, ELN, POSTN
